Source: Rummagene, which extracts columns of genes from supplementary tables. Genes are given as human symbols even where the study used another organism, and not in the table's order.

Genes (10): MAX NF1 RET SDHA SDHAF2 SDHB SDHC SDHD TMEM127 VHL
Column: v1.xml-Table_1-Gene

Paper: PMC4581847
